Gene lists read by software from the paper's tables and supplementary files (Rummagene). Names were converted to human gene symbols, whatever the organism studied; row order is not kept.

Genes (268): ABI2, ADAP1, ADCY5, ADCY9, ADGRL2, ADNP, AGAP2, AGO3, AGO4, AHDC1, AHNAK, AK8, ANK2, ANK3, ANKRD11, ANP32A, APH1A, ARHGAP30, ARHGAP32, ARHGAP5, ARID1B, ARID2, ARIH1, ARVCF, ARX, ASH1L, ASPNAT, ASXL3, BRAF, BRPF1, CACNA2D3, CAPRIN1, CASK, CASZ1, CCDC88C, CDC42BPB, CDC45, CDH10, CDK13, CDKL5, CERT1, CHAMP1, CHD1, CHD2, CHD4, CHD7, CHD8, CHRNA7, CLTC, CNKSR2, CREBBP, CSMD1, CSNK2A1, CSTF2T, CTCF, CTNNB1, CTNND2, CTTNBP2, CUL3, CUL7, DCX, DDX23, DDX3X, DHX9, DIP2A, DLG2, DLG4, DLGAP1, DLX3, DNAJC6, DNM1, DOCK8, DSCAM, DVL3, DYRK1A, EEF1A2, EIF3B, ENO3, EPHB2, ERBIN, FAM8A1, FOXP1, FOXP2, FOXP3, GABRB3, GABRG2, GALNT18, GATAD2B, GIGYF2, GLI2, GPRIN1, GPS1, GRB10, GRIA2, GRIN1, GRIN2A, GRIN2B, GTPBP4, H1-4, H2AC6, HDAC9, HECTD1, HIVEP3, HNRNPF, HNRNPK, HNRNPR, HNRNPU, HNRNPUL1, HUWE1, ILF2, IQGAP3, IQSEC2, ITPR1, KANSL1, KAT2B, KAT6A, KAT6B, KATNAL2, KCNH1, KCNH3, KCNQ3, KIF5C, KIRREL3, KMT2A, KMT2C, KMT2E, KMT5B, LAMC3, LEO1, LHX1, LZTR1, MAGEL2, MAP3K1, MAPK3, MECP2, MED13L, MEF2C, MEF2D, MEIS2, MFRP, MKI67, MOV10, MSL3, MYH9, MYT1L, NAA15, NAV2, NBEA, NCKAP1, NCOR1, NEMF, NEXMIF, NFIA, NISCH, NLGN3, NLGN4X, NR2E3, NRXN1, NSD2, NTM, NTNG1, NUAK1, PACS2, PARD3B, PASK, PAX5, PCOLCE, PHF12, PHF2, PHF3, PHF7, PHIP, PIK3CA, PLXNA3, PLXNB1, POGZ, PPM1D, PPP2R5D, PROX2, PSEN2, PTEN, PTK7, PTPN11, QRICH1, RAB2A, RALGAPB, RANBP2, RELN, RIMBP2, RIMS1, RNF38, RPL19, SATB2, SCN1A, SCN2A, SCN8A, SETBP1, SETD2, SETD5, SF3B1, SHANK1, SHANK2, SIN3A, SLC6A1, SLC6A8, SLC9A3, SLITRK5, SMAD2, SMAD4, SMARCC2, SMARCD1, SMC3, SPAST, SPEN, SPP2, SRCAP, SRGAP2, SRGAP3, SRM, ST3GAL6, STAG1, STXBP1, STXBP5, SUPT16H, SVIL, SYNCRIP, SYNGAP1, TAB2, TAF1, TANC2, TBL1XR1, TBR1, TCF12, TCF4, TCF7L2, TNPO2, TNRC18, TNRC6B, TRAF7, TRIO, TRIP12, TRRAP, TSC2, TUBA1A, U2AF2, UBN2, UBTF, UIMC1, UNC80, UPF3B, USP9X, VCP, VEZF1, WAC, WDFY3, WDR26, WDR45, WNT7B, WNT9A, YTHDC1, YTHDF3, ZBTB18, ZBTB45, ZC3H4, ZFHX3, ZMYM2, ZMYND11, ZNF292
Column: 41380_2022_1826_MOESM2_ESM.xlsx-Supplementary_Table_2-Supplementary_Table_2_Gene_list_for_MIPS
Caption: Participants in this study included 240 male toddlers ages **1**  Supplementary Tables 1 to 9

Genes (125): ADAP1, ADNP, AGO3, AHDC1, AHNAK, ANK2, ARID2, ASH1L, ASXL3, BRAF, BRPF1, CACNA2D3, CASZ1, CDK13, CHAMP1, CHD2, CHD8, CLTC, CNKSR2, CSNK2A1, CTCF, CTNNB1, CUL3, DDX23, DDX3X, DLG4, DLX3, DNM1, DSCAM, DYRK1A, EEF1A2, EIF3B, ENO3, EPHB2, FOXP2, GABRB3, GABRG2, GATAD2B, GIGYF2, GRIN2B, H1-4, H2AC6, HNRNPF, HNRNPK, HNRNPR, HNRNPU, HNRNPUL1, ILF2, KANSL1, KAT6A, KAT6B, KATNAL2, KCNQ3, KIF5C, KMT2A, KMT2E, KMT5B, LEO1, MAPK3, MEF2C, MEF2D, MEIS2, MSL3, MYH9, MYT1L, NAA15, NCKAP1, NCOR1, NEXMIF, NFIA, NR2E3, NRXN1, NSD2, PACS2, PASK, PAX5, PHF12, PHF7, PHIP, POGZ, PPP2R5D, QRICH1, RANBP2, RELN, SATB2, SCN2A, SCN8A, SETBP1, SETD2, SETD5, SF3B1, SHANK2, SIN3A, SLC6A1, SMARCC2, SMARCD1, SPEN, STXBP1, TAB2, TAF1, TBL1XR1, TBR1, TCF12, TCF7L2, TNPO2, TNRC6B, TRAF7, TRIO, TRIP12, U2AF2, UBTF, UIMC1, UPF3B, USP9X, VEZF1, WAC, WDR26, WNT7B, WNT9A, YTHDF3, ZBTB18, ZC3H4, ZMYM2, ZMYND11, ZNF292
Column: 41380_2022_1826_MOESM2_ESM.xlsx-Supplementary_Table_2-Unnamed_1
Caption: Participants in this study included 240 male toddlers ages **1**  Supplementary Tables 1 to 9

Genes (31): ANK3, CACNA2D3, CDC45, CHD2, CLCN4, CTTNBP2, CUL7, DIP2A, DLG4, DSCAM, HECTD4, KATNAL2, LAMC3, LRP2, LZTR1, MYH9, NAV2, NCKAP1, NISCH, NTNG1, PHF2, PIGS, RANBP2, RELN, RIMBP2, SIGLEC11, STXBP5, TAF13, TNRC18, UNC80, ZC3H4
Column: 41380_2022_1826_MOESM2_ESM.xlsx-Supplementary_Table_3-Unnamed_3
Caption: Participants in this study included 240 male toddlers ages **1**  Supplementary Tables 1 to 9

Genes (22): ANK3, CACNA2D3, CHD2, CLCN4, CTTNBP2, CUL7, DIP2A, DLG4, DSCAM, HECTD4, KATNAL2, LRP2, LZTR1, MYH9, NAV2, NCKAP1, NTNG1, PHF2, RELN, STXBP5, UNC80, ZC3H4
Column: 41380_2022_1826_MOESM2_ESM.xlsx-Supplementary_Table_3-Unnamed_16
Caption: Participants in this study included 240 male toddlers ages **1**  Supplementary Tables 1 to 9

Paper: PMC9908553
